Paper: PMC3861455
Gene lists read by software from the paper's tables and supplementary files (Rummagene). Names were converted to human gene symbols, whatever the organism studied; row order is not kept.

Column: pone.0082691.s009.xlsx-Sheet1-G
Caption: similar (>95%) to isolate M49, the most common genotype in the CL4 clonal lineage (**Table S7**)  Summary data for tissue samples. (XLSX)  Click here for additional data file
Genes (6): MSH5, GPANK1, BAG6, CLIC1, C6orf47, PRB3
